Source: Rummagene, which extracts columns of genes from supplementary tables. Genes are given as human symbols even where the study used another organism, and not in the table's order.

Genes (7): COL15A1 FREM3 FSCB GLIS3 INF2 NOTCH1 TP53
Column: 41598_2023_Article_46926.nxml--Gene
Caption: To clarify the genetic alterations of SCEACono**2**  Newly established cell line harbor several somatic mutations, missense mutationsFREM3GLIS3COL15A1NOTCH1FSCBINF2TP53

Paper: PMC10638439
